Paper: PMC2001199 (part 1 of 2)
Gene lists read by software from the paper's tables and supplementary files (Rummagene). Names were converted to human gene symbols, whatever the organism studied; row order is not kept.

Column: 1471-2164-8-297-S2.xls-060825_TagsGT2_AllFS_Mapped-Unnamed_7
Caption: chosen for preferential expression was a threshold of a raw tag count of ≥ **2**  Additional file 2Supplementary Table 2 – Tags expressed in all former smoker libraries. Tags which have a raw count of greater than 2 in all 12 former smoker SAGE libraries  Click here for file
Genes (86): GNA11, TES, PSMC2, ZNF713, VTCN1, SEC61A2, WDR77, CAMTA2, CSF1, TSLIG3C, ACOT2, NDEL1, PIKFYVE, USP47, FDX1, PDXK, MIER1, NPHP1, PLCE1, MRPL57, CFH, C1orf52, WDR35, PCDHA6, DLD, MPDU1, RSL24D1, GHITM, NDUFA8, ATP6V1F, FEM1A, AHI1, COMMD9, SPC25, SP110, CTSC, INMT, ARPC2, IL6ST, AMPD2, CUL5, DYNLRB1, BTNL8, PLEKHF2, CHMP4B, LSP1, PIGG, ZFP36L1, TBC1D3, MSMO1, RGS20, JUND, HDDC2, PCED1A, RGS10, ENY2, PELI1, TM9SF1, ENAH, LRRC36, ERBB3, FSIP2, KIAA0930, TAF10, TMEM181, M6PR, KIF13B, PSMA7, KMT2A, TSPAN13, PIK3R2, NUMB, ADAR, NDUFB1, TSPAN17, CDKN2D, CATSPERE, BSG, PLRG1, FBXO7, MCU, HELQ, ISOC2, DBNL, CEP43, POLDIP3

Column: 1471-2164-8-297-S5.xls-060820_PValues_CurrentVsNever_0-Unnamed_1
Caption: in the transcriptomes of current and never smokers. Using cut-off requirements of p ≤ 0.0**5**  Additional file 5Supplementary Table 5 – 609 tags differentially expressed between current and never smokers. 609 differentially expressed tags between current and never smokers  Click here for file
Genes (450): FTH1, MAP2K4, AKR1C3, CBR1, GDE1, SLC35A3, SMNDC1, NFKBIA, PFDN5, CDC42EP3, SMPD3, RHBDL2, YWHAQ, CHCHD4, RXYLT1, LASP1, BPIFB2, S100P, CTC1, ALKBH5, AKIP1, SCARB2, SMC4, SRXN1, RAP1B, IFNGR2, TFF3, HMGCL, HNRNPM, COQ3, MRPL41, ACTRT2, GPS2, TTC7B, ACBD3, PTPRG, GPX2, DNAJC1, ENPP5, G2E3, RERE, MAGEH1, RPL35, CLDN3, RDH11, C1orf56, BASP1, TRPV6, CEP68, SAMD4A, TPGS1, TMEM268, APPL1, TCTA, DYNLRB1, CDC42EP5, RNF123, EMC8, SRP68, MRPL57, NPTXR, EIF4A1, ZNF564, MECR, QRSL1, TOR1AIP1, C4A, TMEM45A, KIF3B, LYN, SCNN1G, TMEM184C, NMD3, RPLP1, SPDEF, SEC23B, LENG9, CLDN10, COG8, IFI30, NUCKS1, CABYR, KPNA3, ITM2A, LPCAT3, PGD, PTPRM, NBEA, ATP5MC1, SYF2, ATP6V0E1, INPP5E, EHMT1, ZBTB18, BACE2, CXCL6, KHDC1, TMED1, GBP6, RSF1, SLC39A8, CACNG4, HSD17B13, TXNRD1, RNF20, NUMB, CRBN, IGF2BP2, OMA1, ADNP, TTC9, DDX49, HNRNPU, TM4SF1, TBL1XR1, COQ6, OVCH2, SH3BGRL2, OGFR, SLC26A4, CLDN9, RPLP0, CEP43, PALM, TIMP1, DNER, FBXW11, MGAT5, PCOLCE, MEX3D, MARS2, CHPT1, PLOD2, CLSTN1, MSMB, AZIN1, SLC25A5, MMP19, RABGGTB, NEDD4L, RIPOR2, SPON2, BTBD7, PANK4, CLCF1, CMYA5, LIMK2, CD52, UQCRFS1, COPG2, REV1, ENKUR, ZNF207, S100A9, HAUS4, SLK, DDX42, PLEKHA5, UCHL1, EEF1A1, ADRA2A, SLC7A11, CFAP97, TSPAN1, ADCY6, EFCAB12, NBPF1, RPL7A, ARFGEF3, RPL37, USH2A, MBNL1, MSRB1, HAUS6, HPS5, STAU2, IFNAR2, SEC63, BCL2L13, KRT17, TMEM45B, IRF2BP2, DNAH12, CYP4F3, LANCL2, GMPR2, MARK4, PJA2, HLA-DPB1, ENTPD8, ELP4, CENPT, G6PD, EIF5B, CYB5R1, KERA, MARCHF7, AKR1C2, ZNF638, FOXP1, SH3BGRL, ELOVL4, CEBPD, TTLL9, FLRT3, EPHX1, GSR, MT3, MFAP2, MT1F, STK11IP, HNRNPUL1, CCDC80, UBA3, MORN1, ADH7, AHDC1, KCNS3, SMURF2, TRIM4, HLA-DRA, CCND1, PKM, IFNGR1, DDX17, FMO2, CNOT2, FLT3LG, MUCL1, KRT4, MGLL, LTK, GSTA2, ZNF839, RIPK4, PDP1, CCNG2, PTPRA, SDC1, CYP4X1, PRKCA, LAMTOR3, APOC1, OLFML2A, CLDN1, USP34, CTSH, NSMCE4A, SHB, DCAF4, TSC22D2, SARM1, CX3CL1, CFAP91, PKP3, ELF1, VN1R1, SPATS1, ZNF583, M6PR, CPSF2, ALDH3A1, ZRANB2, HTATIP2, CAMK2D, DPYSL2, CCL18, TALDO1, TC2N, CEP44, TXN, MED18, DMRT3, PIK3CD, PRDX1, MAP3K19, CYP1A1, TKFC, EDIL3, SPRY1, FUT2, CISD1, RIF1, MRPL48, VMO1, SCAF11, PAK1, LDHA, SLIT1, NT5DC1, HGS, ABCC3, TNFRSF14, CCDC81, MARVELD2, COL4A2, PELP1, BPIFB1, SH3GLB1, SMOC1, MRPL46, CLIP4, KCTD20, CXCL17, TBCA, EIF1AX, ABCC4, MPV17, RRM2B, HMGB1, NUDT4, BCCIP, ELMO2, PPARA, ANAPC7, SDR16C5, PLPP1, VPS33B, TRIM25, TNFSF13, SNX3, ZSCAN10, DNMT1, ASB3, DHX32, GABARAPL2, MYOM2, NQO1, KMT2A, MRPL3, AKR1B1, ASMTL, KLK11, MAD2L1BP, ADGRF5, SCGB1A1, HFE, CLNS1A, MRPL50, ABCA13, FOSL2, IDNK, PTBP1, YOD1, HTR1D, SPAG6, NBN, SYNE1, ST14, PIR, HLA-DMB, EDC4, EIF4G1, LEP, CIAO2A, CTSW, MICU2, PREP, AIRIM, TPI1, MICU1, YME1L1, MMP10, GTF2F1, SMG1, PML, LYPD2, NLRC5, KLHDC9, TRIM3, CARMIL1, TRAK2, NRG2, KCNJ2, E2F6, PPM1F, ASAH1, DVL3, CTNNAL1, CXCL11, ZC3H7A, MAP3K5, APEX1, RAD50, RAB6A, TFE3, SERINC2, PSG1, TSPAN9, DICER1, AMFR, EIF5, ASNS, IL17RB, PPP1CB, ATAD3A, PRKRA, PKD2L1, AKR1B10, CREG1, ZDHHC15, KDELR2, IFT57, ZNF235, MSLN, TFDP1, FNBP4, PXN, PHIP, CERS5, CYP1B1, TYW1, HNRNPA1, TUBD1, ZNF672, COP1, ETV1, CCDC25, NPRL2, TIMM44, PTPMT1, GCLM, SLC6A8, AGR2, MAPK15, NPDC1, TSGA10, B4GALT3, RBBP9, HMGN4, HM13, MUC5AC, ZNF232, PSMA4, WIZ, CCDC85B, SRPRA, RARRES1, NID2, POLD1, RAB43, WSB1, APOBEC3G, ALDH1A1, CEP290, CAV2, C1QC, ZNF254, PHF10, SACK1D

Column: 1471-2164-8-297-S10.xls-Sheet1-Supplementary_Table_10_-_Fold-changes_and_p-values_from_quantitative_RT-PCR_analysis; 1471-2164-8-297-S11.xls-Sheet1-Supplementary_Table_11_-_Quantitative_RT-PCR_primers
Caption: (Figure 4B) observed from the SAGE data, was validated by quantitative RT-PCR (Additional file **10**)  Additional file 10Supplementary Table 10 – Fold-changes and p-values from quantitative RT-PCR analysis. Data from the analysis of the quantitative RT-PCR results  Click here for file
Genes (5): ENTPD8, TFF3, GSK3B, MUC5AC, CABYR

Column: 1471-2164-8-297-S4.xls-Sheet1-Unnamed_8
Caption: was found that 1,970 tags (mapping to 1,733 unique genes) were expressed in all 2**4**  Additional file 4Supplementary Table 4 – Tags expressed in all 24 SAGE libraries. Tags which have a raw count greater than 2 in all 24 SAGE libraries  Click here for file
Genes (1608): EIF3L, HAX1, MMAB, PCBP2, PTRH2, PTOV1, ATRAID, ZNF664, GSTA2, TACC2, PRPF6, PLEC, ATP6V1E1, GALK2, ALDH1A2, CBX3, LRPAP1, SLC35D4, ZNF446, CALM1, SOD1, PRMT2, AP4M1, KLF13, LAMC3, CPT1B, OTUD4, PRP4K, IFT57, PLA2G3, PFDN5, CFAP161, FAM91A1, DTX4, RPL12, CIAO2B, TMEM190, CD46, ODAD4, MYG1, ING1, GPRASP2, COPB2, TMT1A, ATP1A1, CCT6A, HAGHL, NASP, PARVG, RPL17, GOT2, YWHAE, REV3L, DYRK2, LAPTM4A, ANAPC10, ATP6AP1, H3-3B, LMO7, CTNNB1, COMT, SQLE, ATP5MJ, REST, MUC5AC, AP2A2, PLEKHS1, TRPC4AP, HP1BP3, MOB3C, ALDH2, CLIC6, PMS2, CNKSR1, DDX17, SUMO1, PLEKHA5, TIMMDC1, TMC5, COX6A1, NEIL1, ACO2, IRAK4, FBXW5, TPR, SLC25A40, RAB20, PALM2AKAP2, EMP2, TMBIM6, TMED9, SSR4, CD300LG, MTPN, SRP9, PPP1CA, TRAPPC2L, PGD, NHERF1, SMPD2, ABHD6, CCNB1IP1, APEX1, DNAJB1, PLA2G4B, RPL13, CAVIN1, DEGS2, RPL28, AP3B1, RABAC1, MRTO4, GBF1, STARD7, MORN3, ORMDL1, SH3BGRL2, STK40, GTF2A2, EWSR1, ATP5F1A, HTATIP2, VPS4B, SGPL1, TCEA3, PPP2CB, CTBS, CALM2, GLYR1, POLR2I, SMG1, CXCL6, SAP18, CLSTN1, NDUFS8, ADPRS, PSMA6, PAFAH1B1, BRI3, MSMB, LDLRAD3, MTX1, HSPD1, FUBP3, MAGOH, MAX, BACE2, BKGD, DZIP3, TSPAN13, ATP5MC3, CHST11, CAT, SFN, HNRNPA2B1, EIF4G1, IGFBP2, TPI1, CC2D1A, TARDBP, HEXB, SLC25A6, HNRNPA1, SPATA46, OTUB1, DYNLT1, UAP1, PA2G4, TRIAP1, MBOAT7, CEP126, RPL35, SUMF2, SF3B5, CDV3, CFAP263, ERLEC1, NDUFB6, SLC35A2, FANCL, KRT17, ARHGEF26, ACTN1, ACP1, GOT1, BRD2, IRF2BPL, AHCY, VAMP8, GPRASP3, OS9, TTC29, RPL34, NOP10, FBRS, OCIAD1, MFAP1, SEC31A, PRR13, FAU, GOLM1, PLXNB2, BSCL2, ZNF343, ENTPD6, ADAM33, NLE1, ADD1, RPL23, DDAH1, HILPDA, PPP2CA, BAIAP2, RPL38, C1QBP, ACP2, RPL18, LTAP1, FNDC3A, CARS1, EIF4A2, CANX, ABCA13, NDST2, RALGDS, RPL10, SEC61G, TEKT4, EMC6, RPL18A, CLIP1, C6orf136, TMEM208, ZNF468, PSME2, ITFG1, PPP5C, MYOD1, ST6GALNAC2, ATP13A2, ASB3, SAMD15, RBBP4, ZNF706, STAT6, ARSK, SPATA7, LENG8, BASP1, LRRC57, RNF7, CD24, RUVBL1, CXCL17, KRT10, BROX, YY1, MAP7, RPL29, MRPL20, RPS20, RAB13, NUCB2, RAB5IF, GABARAPL2, SPATS2, ATP5MG, TXN, THUMPD3, IFT88, LETMD1, TOP2B, PPP1R7, NME1, RSPH1, TUBA1C, ZNF76, MOCS2, RPA3, SYNGR2, SZRD1, EEF1G, ILRUN, TMEM106A, DNAH9, PRKCZ, ATP5PB, ROMO1, BCO2, UROD, PLAC8, OSBPL11, TMPRSS2, SNF8, MAGEF1, ZNF606, CUL1, CRK, CD59, WSB1, TIMM17A, TMEM205, DYNC1LI2, MARCHF10, IMPA2, SAR1B, XBP1, TEAD1, CBY1, NDUFS2, KIAA0319L, CLTC, S100A11, RPS24, OLFML2A, PRRC2C, UQCR10, CKB, ZDHHC16, EIF3H, LARP4B, HSPA9, ARHGAP1, EDF1, VDAC1, EZR, CYP51A1, RPL8, TDP2, BECN1, VDAC3, ATP6AP2, B3GAT3, HLA-E, VAPA, CENPL, AFMID, SCAMP4, CDC42EP4, CAST, SAT1, KRTCAP2, HUS1, LAMTOR5, FKBP4, ANAPC13, RPL30, MYO9B, OLA1, MED24, ERH, RER1, CCT3, IFIT3, TRAPPC8, CAPN1, MVD, RSPH9, GANAB, RPL26, PFN2, ATP5MK, MEPE, CCDC32, FANCF, GSR, RNPEPL1, PKM, HSBP1, SH3YL1, OGA, MGST1, FDXR, HJV, FDFT1, GALC, TRIM2, RPL14, TATDN3, CREB1, EVL, NUP50, MXRA7, CYBA, PHKG2, JUP, CFAP157, MRPS21, CDK10, ATP5PF, RYBP, MEAF6, RPL22, MEA1, GGT1, CEP68, SWI5, CCNB1, RPS2, CTSB, TOB1, MFSD1, ODF2L, DDX5, COX7A2L, TWIST2, TSPAN1, SNX17, RHOA, COX20, RPS4X, KHDRBS1, CFAP70, TCTA, KDELR2, PPL, ZFAND6, SPAG16, GSDMD, HLA-DRA, DTWD2, DNAH14, SPCS2, NDUFS4, CIMAP3, MDH1, RAB36, MAGEH1, TSKS, FGFR3, DAZAP2, LYN, ANXA11, RPS11, DERL3, RPL4, SRD5A3, SPCS1, FLOT2, WDR13, SCYL1, CAPS, EXOSC1, ANOS1, PSME3IP1, DYNC1I2, MORF4L2, STIP1, RACK1, FOXA1, EID1, IDH2, NHP2, STAU1, IRX3, ATP6V0C, POC1B, ADD3, LRRC46, ERP29, PEBP1, RPL7, NT5C2, SMIM19, CHD5, PSMD9, ZNF587, CEACAM6, GMPR2, CCNI, RIPOR2, LTBP4, HSPBP1, PIGF, LAMTOR1, NPC2, STT3A, SPATS2L, EFEMP1, MYO5C, EIF4A1, PRDX5, C9orf72, UBA52, CGGBP1, MICOS13, GUK1, ORC5, CCN2, DGKZ, SPDYA, SSRP1, CETN2, MAGEA11, DNALI1, HMGN1, SKP1, NDUFA13, TUSC3, S100A6, GSPT1, RAB1B, LSM4, GNAS, METRN, DRC8, SAV1, ELAPOR2, ZC3H11A, CCNT2, CST3, MORF4L1, XRCC5, DNAJC10, NUP214, DGCR6L, N4BP2, HNRNPF, NHERF2, ACTN4, P4HTM, NME5, ROPN1L, RPLP1, NGRN, SEC13, USP11, MGST2, RPLP0, DYNLL1, FTH1, EMD, PSMD6, ARF5, SDC4, RPL6, MIF, EFTUD2, SERF2, LYZ, PSMB6, HNRNPL, CCL14, TWF1, UBE2H, NONO, DDA1, CEP290, TMEM9, TNFRSF14, PSMB9, TSPAN15, HSPB1, XRCC6, COX6C, EPCAM, ADIPOR1, C20orf96, PSMA7, RPL27A, CPXCR1, CS, MRPL33, DPP7, HSDL2, DYRK1A, ANKRD30B, DNAH5, SKIC3, PPIB, CRIP1, RPS3, COX14, RNF11, AQP3, HSPA8, NDUFC2, MAPK1, GOLM2, CHEK1, SIVA1, TMED10, AGAP3, RANBP2, AGR3, ZNG1A, COX7B, GIPC1, PGK1, SNX3, EIF4H, C1D, CELSR1, EEF1A1, AKIRIN1, FLRT3, MRPS7, TM4SF19, PDCD4, FKBP1A, CLDN3, CFAP43, CAB39, HCFC1R1, TPT1, MAT2A, PSMC3, MDN1, COX8A, EPN1, ATP2A2, NARS1, CAPSL, LYPLA2, PCLO, COPB1, TRIP13, IP6K2, RNF139, CCND1, S100A14, RAC1, PPCS, DSG1, MAP7D1, CSTPP1, RRAD, JHY, IGBP1, CIBAR2, AGTRAP, ARHGAP21, RPS29, DNAI2, CMTM1, TSPAN4, SPAG1, PROM1, RPSA, GABARAP, RPS25, DMKN, NDUFS3, JTB, CLDN4, AMY1A, RABL6, SLC38A2, RPS5, KCTD11, MGAT1, ADGRG1, HARS2, PCBP1, SMARCD2, STARD3NL, MRPL54, TSPAN9, ST6GALNAC1, ENKD1, NME3, LMBRD1, TRA2B, NDUFS6, RPL27, P4HB, RIN2, UBXN10, PSMA4, KDM5C, RPL21, NAIF1, CHST5, ARPC4, ARPC1A, ANKRD42, STAB1, HNRNPU, YWHAZ, VILL, DUSP14, MRPS31, UBE2L6, PSMD4, WARS1, BBS5, DHRS9, BEX3, FAAP20, SLC25A39, WDR19, VAMP2, PTGES3, PTPN12, EMC3, CDK2AP1, HLA-DRB1, HIGD1A, DAD1, DDB1, DFFA, KLC4, SELENOF, CEBPD, CILK1, ANAPC16, CD74, CCT7, NSA2, IBTK, COMMD6, PAFAH2, UPF1, CTNNAL1, SLC12A9, RPS12, HNRNPC, SYPL1, SARAF, SRRM2, CITED2, TUT1, DDIT4, TAF6, PEX14, UBE2B, CCDC78, RPL15, GGA2, ADH7, WDR54, FBXW9, SLC25A5, NACC1, ZSCAN18, CD164, KLF5, PIGY, TFF3, KRT8, PLXNB1, BUD31, RPS14, ABHD10, DAZL, UNG, CSNK1G2, SELENBP1, RPS3A, CXCL1, RNF103, METTL9, MORC2, RPS16, TJP2, MAPK15, NDUFB8, TRIB3, DUOX1, QKI, SCAND1, MS4A8, RPL5, NCKAP1, SNRPD2, OCIAD2, UBA1, SEPTIN7, PCED1B, SLC25A32, GFM2, QSOX1, TSPO, JOSD2, UTP18, CUEDC2, GAPVD1, AP3M2, PIGR, YWHAB, BLCAP, SIX2, NR1H2, RPS15A, DHDDS, ITGAV, RPL19, WWC1, CYB561, DPCD, ANXA1, CDC14A, SETDB2, EIF1, ZFP36L1, BLVRA, RPL10A, EIF5A, TMED2, OSGEP, C12orf57, MAP6, BTG1, NDUFA3, SCNN1B, ATP6V1D, ABRACL, KDELR1, REXO2, EIF4B, FRMD8, ALKBH7, AUP1, FOXO3, CREB3L1, SLPI, PSMG2, UXT, EIF2A, A4GALT, HNRNPR, CDC42, CTSW, RPS6KA2, EEF2, STXBP3, RPL23A, TSC22D1, SLC20A1, TNFRSF10C, HMGA1, TMSB10, MSLN, TGM2, RPS13, TUBA4B, TRIM29, WDR45B, NDUFA1, SERPINB6, DDX1, CD47, BPNT1, RNF220, SNRPB, GLUL, SNX1, GLRX3, UQCRQ, H1-10, CCNL1, ORMDL2, NDUFV1, PFKL, DDX3X, MICU2, TAGLN2, NR2F6, TUBA1A, HADH, CIMIP1, DHX40, SON, BTBD2, VSTM2L, PRDX1, RASSF7, TRA2A, GPX1, GAK, NFE2L1, POLR2J2, SNRPE, BAX, TUBB2B, MPC2, ELOVL5, APH1A, AUTS2, ACSS1, SEPTIN1, SLC45A2, LYPLA1, RPL24, CYC1, SACM1L, CDC14B, PCSK5, IFT27, GET1, MRPS23, ACTG1, LRRC75A, DBI, BTBD3, BDH1, STEAP4, CYB5R3, CLXN, AK1, UBE2D3, RCBTB1, EIF1B, CTNNA1, IFT81, PARK7, KRT7, RPS23, TPD52, ASAH1, HNRNPM, HPS3, TUFM, CD55, SEMA3C, RING1, RPL36A, MORN5, SMN2, ITGB4, MATR3, NDUFA5, SYNGAP1, CYB561A3, WDR70, CLDN7, CLU, TMEM123, VPS28, USP33, ALDH1A1, TTC3, RALY, IFI6, KDF1, CDKN1A, NUSAP1, APBA3, ATP5PO, DPP9, LCMT1, MCTS1, ALPK1, OFD1, TMEM230, SGSM3, PBX3, KIF1C, ZBTB33, YWHAH, EI24, CSDE1, LIAS, HMGN2, TLE5, NDUFA9, VHL, NFIB, NSMCE4A, PSMB7, YBX3, HNRNPH1, TMSB4X, DNAI4, FASTK, ZNF428, COX5A, CNOT1, NDUFB2, EIF3I, PSMC5, LDHB, RAB11A, PFN1, CHPF, RPL3, ZNF394, HMGN3, COXFA4, RHOB, TIAL1, UBE2E3, FXYD3, VPS25, PAQR4, PIM2, MCUR1, FKBP8, DGKH, SQOR, TRMT112, RECQL5, SGTA, PSMB4, SERBP1, LCN2, PLS1, KTN1, SPINT1, SNRNP200, ATP6V0D1, ABHD3, CCDC17, SPEF1, AHCYL1, MYH14, CUTA, DNAI7, STAU2, CDS1, APMAP, C14orf119, RPL22L1, TMCO1, ABLIM1, TST, SCARB2, RAD23B, DENND2D, DNAJA4, CHCHD1, SACK1H, RGPD5, HNRNPDL, GSTM1, RPL13A, AKT2, SRSF3, PAPSS1, CYB5B, PKP3, EFHC1, PRMT5, FAM120A, IFT25, GSTA1, PSMA2, MSH2, CMPK1, STARD10, MRFAP1L1, MUC1, EPHX1, CHEK2, ANXA7, FKBP2, UFM1, CYFIP1, ARPC3, UQCRC2, HNRNPK, WDR82, CCDC59, RUVBL2, NCDN, LRRC23, KIF21A, PIERCE1, SMYD2, COMMD7, TSN, CRLS1, ZSCAN1, GNA14, PPP1CB, HSPE1, SPTAN1, NDUFA12, DNAI1, DLEC1, CYB5A, PTPRA, SS18, S100A2, SRP14, ATP5MC2, BZW1, INSL4, ZNF207, HINT1, SULT1A1, FRMD5, NUCLEOLIN, UNC119, COPG1, PLEKHG6, CHST9, C10orf95, DNAJC5, TXNDC9, PDIA6, EIF4G2, F11R, HSPH1, UCP2, RGCC, GPC3, GPX4, TANK, PRR15L, CLTA, MAP2K2, FBF1, SELENOT, MRPL57, SSBP4, TUBB4B, NBPF1, PDCD6, DAP3, HLA-DPB1, ECRG4, SCO2, AQP5, TXNDC17, PRR11, ACP5, TMEM87A, ACTG2, GDI1, NR1D2, UQCR11, TMEM254, ALCAM, TSPYL4, SH3BGRL, PABPC1, SUGP1, P4HA2, IPO4, NOL6, ATP5F1E, HEBP2, VPS29, CROCC, H2AJ, CSTB, CDAN1, RHBDD2, OAZ1, PPID, PPOX, EIF3B, CHCHD5, RNPEP, IRF1, PGAM1, VDR, RAD23A, B2M, CHID1, FLOT1, PTPRF, PAK1, SHMT1, RNH1, IL33, BFAR, KIZ, COX6B1, C11orf16, RERE, PRR29, SYNE1, CTBP1, SPTLC2, HFE, TSPAN19, MOB4, PFKP, EEF1B2, DYNLRB2, ATP5MF, UBAC1, RAB5C, NDUFB4, ATP5IF1, CDC50A, SPACA9, STIM1, NUP93, YPEL5, TOB2, DSP, MBTPS1, LRRC71, PSMD10, ERGIC3, IGFBP7, MANF, RPL37, FOLR1, PTMS, TRAK1, PSMB1, VPS35, DTX3, SCGB1A1, SNU13, ITM2B, EDC4, SPSB3, PSMB3, PDLIM1, HEXA, PPP4C, PCBD1, SMIM11, TXNL4A, RGS22, TEKT1, COPZ1, BBLN, TMEM59, ESYT2, RANGAP1, CRIP2, CD9, PNMA1, PCDHB16, NOP53, MRPL38, NUP153, ZFAND5, SPAG6, ESAM, CES1, MPC1, APLP2, ATXN7L3, APBB1, GTF2I, XPNPEP1, S100A10, HINT3, UQCRB, TBC1D8, CCDC47, PLCE1, COPE, DCAF6, RPS6, PPIF, GSTK1, MRPL23, NPDC1, SSU72, LSM14B, USP10, PERP, TMEM258, NIBAN2, NIPSNAP2, VDAC2, TMEM167B, WDR1, RPL31, SMAP1, SMAP2, PRKAR1A, ANXA2, RPL11, RPS7, STRAP, PSMA5, IRAK1, HSP90B1, CFL1, PTMA, ANKRD37, YAP1, PXN, KCNE3, CHCHD2, IRAG2, JRK, CXCL3, CLPTM1L, SPINK5, JPT2, RHPN2, FKBP14, APPL2, LGALS3, SIPA1L3, YWHAG, TBX1, POFUT2, HSP90AB1, RTCB, PITPNM1, NBL1, B4GALT5, MTDH, DBNDD2, DERL2, FIS1, NANS, TSPYL1, RPS9, LMCD1, TEKT2, ATP2C1, TSPAN6, IFT80, TPPP3, PABPN1, ERBB2, RRAGA, PPDPF, MRPS6, NPM1, TM9SF2, STXBP2, PPIA, AKIP1, LY6E, CHMP5, KLHDC2, FOXJ1, ISCU, ITIH6, ATP1B1, FIBP, TTLL10, NAP1L1, TNFSF10, DDX23, HSPA5, PLIN3, RPL32, SPG7, RPS28, MDH2, PDXK, TGFA, INTS7, ZBTB11, PSMC1, DRAP1, TNFAIP8, RPL41, ARPC1B, BAIAP3, AHSA1, BNIP3L, PHB1, ARF6, SUMO2, MLPH, CTNNBL1, GNAI2, BCKDHA, TBK1, ANXA5, LRP11, CHRND, RPL35A, TRIM28, MLF2, EMC2, SDHB, COA3, EIF3C, ST13, AP3D1, AGR2, U2AF1, MORN2, IMPDH2, BLVRB, HSPA1A, ATP6V1G1, BPIFB1, PIGS, S100P, CMIP, ADSS2, MIPEP, MLF1, LAP3, KRT18, TRAIP, PRR23E, IFITM3, CDK5RAP3, WFDC2, RDH5, WDR5B, CXXC5, ATP2B4, RAP1B, RABL2B, TRAM1, TRIM8, MUC16, EIF3E, SEC22B, GSTP1, SH3BGRL3, HSD11B1L, GSN, HMGB1, SLC44A4, CAPN10, IGFBP5, PRCC, FXYD2, SPATA4, PDGFRA, CYSTM1, PIN1, DRC10, RPS27A, PGLS, FAM3D, FHAD1, COQ4, EZH2, CTSC, DNAJC2, PSMD2, TOMM7, SLC2A4RG, DNAAF1, EIF3K, PPP4R1, MAL2, TSPAN3, UFC1, ECI1, SPG21, EIF5, RPL9, MRPL40, TINAGL1, BUB1, KRT5, CD63, GAPDH, CALML4, NUDT4, RALGPS1, ZNF583, TECR, SOX2, SLC22A4, CARMIL1, ARL2, CAPNS1, SORD, RNF130, FHIP2A, SUMF1, GRINA, MEF2A, H3-3A, CSNK1A1, ENSA, SIGLEC8, EPAS1, SURF1, CKS1B, NPTN, TRIOBP, AHNAK, TRIP12, PFDN6, HERPUD1, TMEM67, SCPEP1, CDK11A, BAIAP2L1, NOMO2, MUC20, VCP, DUSP12, FCGRT, RPL39, MDK, TRIM55, TP53RK, DRC7, TMEM50A, SLMAP, PRSS23, HLA-A, KBTBD6, IFT46, PLAAT4, NACA2, WTAP, ITGB3BP, SRSF2, PAPOLA, SPINT2, TAX1BP1, NDUFV2, SEC11C, RAN, SLIRP, ITGA9, CCDC6, NINJ1, PCF11, UQCRH, EP400, RNPS1, RPS17, MAP1A, CMTM4, EGLN2, DENND2B, BBOF1, RUFY1, HINT2, MRPL14, RPL37A, HNRNPUL1, LILRB1, MT2A, COQ6, ZMYND10, EHF, SRSF10, RAF1, HTR1D, DOP1B, APP, WDR83OS, COPS4, CTDNEP1, ARHGEF1, WIPI1, TACSTD2, SAXO4, DYNLRB1, TOMM20, C5AR1, PSENEN, EDEM3, ZNF655, POMP, TMEM14B, UPK3B, TRAPPC9, PLK3, TOGARAM1, UBXN11, TNIP1, LRIG1, NT5C, PTGR1, RBM23, SERP1, TBCB, DRC3, CYP4B1, YBX1, F3, RPS10, PSAP, IFI30, RAB6A, HEATR5A, TALDO1, SSBP1, ATG9B, SCGB3A1, CCDC69, UBE2Q1, CDK7, DAP, RGL2, TMEM165, HERC5, AP1G1, UBB, EPS8, SUPT4H1, ATOX1, SCP2, RPS15, CCDC170, ANXA4, PAM, MACROH2A1, CTNND1, GLB1, RHOC, HSP90AA1, COX4I1, TFG, CFAP298, SSBP2, POLR2L, HDLBP, WDR6, ACTB, MTCH1, DPAGT1, ZDHHC4, PRDX2, SET, HNRNPD, GLUD1, COL11A2, NDUFA7

Column: 1471-2164-8-297-S8.xls-COPDVsNonCOPD_12Vs8_ExactPValue-Unnamed_1
Caption: with available FEV1 data to compare individuals with moderate or severe COPD (FEV1 < **8**)  Additional file 8Supplementary Table 8 – 157 tags differentially expressed between mild and moderate/severe COPD  Click here for file
Genes (128): CDK4, SEPTIN5, SGK1, WDR59, TEDC1, MRPL42, ADI1, NHLRC2, GNA11, EMILIN2, SIAH2, KRT4, FABP4, TMEM141, FUCA2, C1orf50, HNRNPC, PLEKHS1, CDH22, CASP6, XPA, TBL1X, ZSCAN31, ANK3, PLIN2, IKBKE, SEC24B, ENG, DNAAF4, ZFP64, REPIN1, SHC4, SELENOP, CBLB, PXN, MARCHF3, GBP4, CCN1, MSR1, S100A8, RIPK3, ARF1, POLR3C, GPX4, CDC50B, CDK14, TUBB, LTK, ABCB6, OSGEP, PHLDB2, RABGGTB, ZFP90, COX7B2, USP28, LRIG3, CCDC80, BUB3, MIDN, UBXN6, CCDC25, BACE2, TOP3B, ZNF501, CHST15, PTPN1, METTL27, AP1G1, ARFIP1, RPP30, COL16A1, MMP10, CIMAP3, ARHGAP26, SNCAIP, TFRC, IMMP2L, APOC1, KIAA0232, IFITM2, FBXL15, ARL4A, ATF3, LAPTM5, SKP1, MBP, UBAC2, RHOG, TUBA4A, CNTN3, ZNF285, RAB22A, UPF2, TNFRSF1B, ICE2, CD164, BTBD6, STK4, FDX1, AOC3, GPC1, VDAC2, PKP4, RGS19, SMAP1, TSC1, REST, SNX5, YWHAE, IFI30, AGFG1, AK2, UBL7, CH25H, ARAP1, MORC3, PSMD7, SLC8A1, SVIL, CRELD1, TXNDC5, TUBB4B, GPNMB, HSD11B1L, CRAT, COQ5, TSSC4, PSMF1
